Source: Rummagene, which extracts columns of genes from supplementary tables. Genes are given as human symbols even where the study used another organism, and not in the table's order.

Genes (6): C2, C3, C4A, C5, C6, C7
Column: 12889_2023_17484_MOESM1_ESM.docx-2-Notation

Paper: PMC10804470
